Paper: PMC11808995
Source: Rummagene, which extracts columns of genes from supplementary tables. Genes are given as human symbols even where the study used another organism, and not in the table's order.

Column: 12879_2024_Article_10260.nxml-Table_3-Unnamed_0
Genes (19): CCL11 CCL2 CCL3 CCL4 CCL5 CXCL10 CXCL8 IL10 IL13 IL15 IL17A IL1RN IL2 IL4 IL5 IL6 IL7 IL9 VEGFA
